Gene lists read by software from the paper's tables and supplementary files (Rummagene). Names were converted to human gene symbols, whatever the organism studied; row order is not kept.

Genes (5): C5, C3, C4A, C6, C2
Column: fpsyg-17-1747355.nxml-Table_5-Variable

Paper: PMC12872916
